Paper: PMC12490223
Gene lists read by software from the paper's tables and supplementary files (Rummagene). Names were converted to human gene symbols, whatever the organism studied; row order is not kept.

Column: main.nxml-Table_3-Unnamed_0; mmc1.pdf-0-Unnamed_0; mmc2.pdf-9-Unnamed_0
Genes (12): C2 CD1D C3 C6 C5 C7 C12orf57 CD1A SUPT20H C4A C9 CD1C
